Source: Rummagene, which extracts columns of genes from supplementary tables. Genes are given as human symbols even where the study used another organism, and not in the table's order.

Genes (317): AAAS ABHD1 ACOX3 ACP2 ADM ADPGK AGR2 AIDA AIFM3 AKAP7 AKT3 ALKBH1 ANO10 ANXA1 APOBEC3B APRT ARL4C ARL6IP1 ARL6IP5 ARRDC4 ATAD1 ATF3 ATP7A ATRIP ATXN3 B2M B3GNT3 BCL2L12 BCL2L14 BCL2L15 BID BIRC3 BNIP1 BPNT1 CADM1 CALCOCO2 CARS2 CASP4 CD53 CD74 CD81 CDADC1 CDKN2AIP CENPO CEPT1 CFB CFLAR CHMP5 CHRNA3 CHST1 CIBAR1 CKB CLDN1 CMTR1 CNP COL18A1 CPOX CRYAB CSPG5 CSRNP1 CTHRC1 CTSL CTSS CYB5D1 CYP2S1 DAXX DDB2 DDIT3 DDX24 DHRS9 DHX58 DNMT1 DRAM2 DTX3L EDNRB EEF2K EGR1 EIF2AK2 EIF4E EIF4E3 ELMO2 ELMOD1 ERAP2 FABP3 FAM76A FBP2 FBXO33 FGFBP1 FITM2 FKBP1B FN1 FOXS1 GABARAPL1 GADD45B GALM GBA1 GBP4 GBP5 GDA GDAP2 GDF15 GNG2 GNPAT GPA33 GPR137B GRAMD1C GRINA GTF2B H2AC20 H2AC6 H2BC15 H2BC5 HACD2 HAVCR2 HERC5 HERC6 HMGA1 HPRT1 HS3ST1 HSPBAP1 ICAM1 IFI27L2 IFI35 IFI6 IFIT3 IFIT5 IFITM2 IFITM3 IGF2R IL15 IL23A IMMP1L IRF3 IRF7 IRF8 IRF9 ISG15 ITPR2 LAMA4 LAP3 LGALS3 LGALS3BP LGALS8 LGALS9 LIPA LPIN1 LY6E MACROH2A2 MAD2L2 MAGED4B MAGOHB MAN2A1 MARCHF3 MARCKSL1 MAT2B MDM4 MED31 METTL22 MISP MR1 MRPS15 MTFR1 MUC1 MX1 MX2 N4BP1 NAA10 NAMPT NANS NDUFB4 NDUFC1 NECTIN2 NFE2L3 NMI NOSTRIN NSMCE4A NT5C3A NUB1 OAS2 OGFR OSER1 PAIP2 PAK1 PAM PANX2 PAQR6 PARM1 PARP12 PARP14 PARP9 PCGF6 PGS1 PIN4 PLA2G12A PLEKHB1 PLIN2 PLSCR1 PML PNPT1 POLE4 POLR1F PPIF PPP1R15A PPP2R3C PPP6R1 PRICKLE3 PROCR PRR5L PRRG2 PRXL2B PSMA2 PSMB10 PSMB8 PSMB9 PSME1 PSME2 PSME3IP1 PSMF1 PTMA PXK RAB18 RAB20 RASSF1 RBCK1 RBMS2 RBMX2 RENBP RHOB RICTOR RNF114 RNF141 RNF183 RNF31 RSAD2 RTP4 SAMD9 SAT1 SCAMP3 SDC2 SDHAF3 SERPINB2 SERTAD1 SFN SHISA5 SLC12A2 SLC1A3 SLC25A15 SLC25A19 SLC25A28 SLC25A30 SP140L SPATS2L SPRYD7 STAT1 STAT2 STK38L STX19 TAP1 TAP2 TAPBP TAPBPL TATDN3 TBL1X TBP TDRD7 TENT2 TENT4A TFDP2 TFPI THRA THSD4 TIA1 TIPARP TMA16 TMC4 TMEM106A TMEM208 TMEM242 TMEM50A TMPRSS2 TNFAIP3 TNFSF12 TNFSF13 TRAPPC2 TREX1 TRIM21 TRIM25 TRIM34 TRIM38 TRIM56 TRIM8 TSSC4 TUBA1A TUBA1C TUBB3 TXNIP UACA UBA7 UBE2L6 UPK3BL1 UPRT USP18 VAMP2 VAMP5 VAT1 VPS33A WARS1 XAF1 XPO1 XRN2 YARS1 YPEL1 ZDHHC14 ZFP36 ZNF177 ZNF274 ZNFX1
Column: pone.0171858.s005.xlsx-S2_Table-Gene
Caption: executed, detecting 348 differentially expressed genes (DEGs) among non- (Ctrl), IFNT2- and IFNTc1-treatment groups (**S2 Table**)  Lists of DEGs from RNA-seq analysis.(XLSX)  Click here for additional data file

Genes (48): AIFM3 ATF3 ATRIP BID CSRNP1 DDB2 DDIT3 EGR1 EIF2AK2 FOXS1 GADD45B GAPDH GTF2B HMGA1 HSPBAP1 ICAM1 IFI6 IRF3 IRF7 IRF8 IRF9 ISG15 NAA10 NFE2L3 PANX2 PML PPP6R1 PRRG2 PSMA2 PSMB10 PSMB8 PSMB9 PSME1 PSME2 PTMA RNF141 SDHAF3 SFN STAT1 STAT2 TAP1 TBP THRA THSD4 TIA1 UBA7 ZNF274 ZNFX1
Column: pone.0171858.s004.xlsx-S1_Table-Unnamed_1
Caption: PCR amplification using the Thunderbird SYBR qPCR Mix Kit (Toyobo) with primers listed in **S1 Table**  Oligonucleotide primers for real-time PCR analyses.(XLSX)  Click here for additional data file

Paper: PMC5310909
